Paper: PMC12680612
Gene lists read by software from the paper's tables and supplementary files (Rummagene). Names were converted to human gene symbols, whatever the organism studied; row order is not kept.

Column: 42004_2025_1779_MOESM1_ESM.pdf-9-Atom_4
Genes (9): C12orf57 C5 C6 C7 C9 NUCLEOLIN POLR3H SUPT20H TBL1XR1

Column: 42004_2025_1779_MOESM1_ESM.pdf-9-Atom_6
Genes (7): C12orf57 C5 C7 C9 NUCLEOLIN SUPT20H TBL1XR1

Column: 42004_2025_1779_MOESM1_ESM.pdf-16-Atom_1
Genes (11): C12orf57 C2 C3 C4A C5 C6 C7 C9 PLAC8 SUPT20H TBL1XR1

Column: 42004_2025_1779_MOESM1_ESM.pdf-16-Atom_2
Genes (12): BBS9 C12orf57 C2 C3 C4A C5 C6 C7 C9 PLAC8 POLR3H SUPT20H
